Paper: PMC11260140
Gene lists read by software from the paper's tables and supplementary files (Rummagene). Names were converted to human gene symbols, whatever the organism studied; row order is not kept.

Column: pnas.2400413121.sd03.xlsx-foldChange-Motif; pnas.2400413121.sd03.xlsx-pAdj-Motif
Genes (30): EGR1, SP2, CEBPG, NFYA, CEBPB, TCFL5, ZNF148, NRF1, SP8, SP4, SP9, HES1, ZNF740, KLF14, SP3, NFYB, MAZ, KLF16, KLF10, KLF2, EGR3, KLF11, KLF3, CEBPD, KLF15, EGR2, KLF6, NFYC, SP1, CEBPE
